Paper: PMC10071476
Source: Rummagene, which extracts columns of genes from supplementary tables. Genes are given as human symbols even where the study used another organism, and not in the table's order.

Column: 43856_2023_268_MOESM10_ESM.xlsx-Supp_Data_10-Unnamed_1
Caption: angiogenesis and wound healing as well as alarmins, cytokines, and growth factors (Supplementary Data **10**)  Supplementary Data 10
Genes (31): ABLIM3, AGT, ALPG, CGA, CPB2, CPOX, CRISPLD2, DECR2, ECH1, F11, F9, FDPS, FLT1, IL2, ITGA1, KNG1, MAN1C1, MMP9, MUSK, PLOD2, RAB24, S100A9, SCPEP1, SPON1, THPO, TNC, TYMP, UBE2S, VEGFA, WFDC1, XPO5

Column: 43856_2023_268_MOESM3_ESM.xlsx-Supp_Data_3-Unnamed_1
Caption: resulted in 708 differentially abundant proteins for pregnant women (Fig. 5a and Supplementary Data **3**)  Supplementary Data 3
Genes (644): A2M, A2ML1, ACBD6, ACP5, ACY3, ADA2, ADAM22, ADAM23, ADAMTSL1, ADGRL3, AFM, AGRN, AIMP1, ALAD, ALDH1A1, ALDH1A2, ALDH2, AMY1A, ANGPTL1, ANGPTL3, ANKRD45, ANTXR1, ANTXR2, ANXA11, ANXA5, ANXA6, AOC1, APLP1, APOA1, APOA4, APOH, APOL2, ARFIP2, ARG1, ARL6IP5, ARPC2, ARRDC5, ASAH2, ASGR1, ASMTL, ATG4A, ATG7, ATP1B2, AZGP1, B2M, B3GNT8, B4GALT6, B4GALT7, BAGE3, BCHE, BIN2, BMP1, BMP10, BMP7, BOC, BSG, BTC, C1QC, C1QTNF4, C1QTNF5, C1R, C1orf116, C1orf226, C4A, C9, CA13, CA4, CA6, CALB1, CALD1, CAMP, CAPG, CAPN13, CARNMT1, CAT, CBLN2, CBLN4, CCL14, CCL17, CCL22, CCL7, CCL8, CCN1, CD14, CD226, CD300A, CD300C, CD48, CD74, CDH13, CDH17, CDH20, CDH3, CDK2, CDNF, CDON, CDSN, CEACAM7, CELF2, CFHR1, CFP, CHAD, CHKB, CHL1, CHMP1A, CHMP1B, CHMP2B, CILP2, CLEC11A, CLEC7A, CLPSL1, CLSTN3, CNTFR, CNTN1, CNTN4, CNTN6, COL10A1, COL11A2, COL15A1, COLEC12, COMP, CPA4, CPB2, CPM, CPNE1, CPOX, CPQ, CPXM1, CR1, CR2, CRABP2, CRELD1, CRIP1, CRP, CRTAC1, CSF1, CSF1R, CSRP2, CTAG1A, CTHRC1, CTSB, CTSD, CTSG, CTSH, CTSV, CXCL10, CXCL11, CXCL12, DCC, DCLK1, DCN, DCPS, DCTPP1, DDR1, DDR2, DEFA1, DEFA3, DEPP1, DHX58, DLD, DLL4, DNAJA2, DNASE1L2, DNM1, DPP7, DPY30, DSC2, DSTN, DTD1, DTX3L, DYTN, EDC4, EDIL3, EFNB2, EFNB3, ELANE, EMILIN3, ENDOU, ENGASE, ENTPD1, ENTREP1, EPHA10, EPHA4, EPHA6, EPHB2, EPHB6, EPO, ERH, ESM1, EVA1C, EWSR1, F13A1, F13B, F2, F9, FAH, FAM20B, FAM221A, FAM3B, FAM3D, FAP, FBLN7, FBP1, FCGR1A, FCGR3A, FCGR3B, FCN1, FCN3, FCRL4, FETUB, FGF19, FGFR4, FGL1, FLRT2, FLT1, FLT4, FMOD, FOLH1, FOLR2, FTH1, FTHL17, FTL, FTO, FUBP1, FURIN, GABARAP, GABARAPL1, GBP1, GCHFR, GDF9, GFRA1, GFRA3, GHR, GIMAP4, GLUL, GNPDA1, GOLM1, GP5, GPC2, GPHN, GRPEL1, GSTM3, GUSB, GXYLT1, H1-2, H2AC1, H2AC11, H2AC25, H2AZ1, H2BC12, H2BC21, H2BC26, H3C1, HAMP, HAVCR2, HEMK2, HEXB, HGFAC, HID1, HMOX1, HNRNPA2B1, HOMER2, HP, HPGDS, HPRT1, HRG, HS6ST1, HSH2D, HSPA1A, HSPA1B, HSPA6, HSPA8, HSPB6, HSPH1, HYAL1, IAPP, IBSP, ICAM2, IFI16, IFIT3, IFNA1, IFNA4, IFNA7, IFNL1, IFNL3, IGDCC4, IGF1, IGF1R, IGF2, IGF2R, IGFBP5, IGSF3, IL12RB1, IL15RA, IL18BP, IL18R1, IL1R1, IL1RN, IL2, IL22RA1, IL22RA2, IL33R, ILF3, ILK, IMMP2L, IMPA1, INHA, INHBA, INHBB, INSR, ISG15, ISLR2, ITGAV, ITGB7, ITIH1, ITIH2, JPT1, KHSRP, KIF3A, KIT, KITLG, KLB, KLK13, KLK14, KLK7, KLK8, KLKB1, KNG1, L1CAM, LAG3, LAP3, LBP, LCP1, LCT, LDLRAD4, LEAP2, LEFTY2, LGALS3BP, LGALS9, LIFR, LILRA1, LILRA3, LILRA6, LILRB2, LILRB3, LMNB2, LRIG1, LRIG3, LRP4, LRRC15, LRRC4C, LST1, LTA4H, LUM, LYVE1, M1AP, MACROD2, MAFG, MAGOH, MANSC1, MAP2K4, MAP3K11, MAT2B, MATK, MATN4, MCL1, MDGA2, MDK, ME1, MERTK, METTL2B, MFAP2, MFGE8, MGAT3, MGAT4B, MGAT5, MGP, MIA, MICB, MMP12, MMP17, MMP2, MPO, MRC2, MRTO4, MSMB, MSMP, MSR1, MTRFR, MUC1, MUSK, MX1, MYG1, MYOC, NAAA, NADK, NAGK, NDUFAF1, NDUFAF5, NDUFB6, NDUFS4, NEK7, NELFA, NETO2, NID1, NID2, NMI, NNMT, NOG, NPLOC4, NPPA, NPS, NPTN, NR3C2, NRGN, NRXN3, NT5C3B, NTM, NTN1, NTRK2, NTS, NUBP2, NUCB1, NUCLEOLIN, NXPH1, NXT1, OAT, OBP2B, OGFR, OIT3, OLFM4, OLR1, OMG, OTC, PCBD1, PCBP1, PCDH12, PCK2, PCNA, PCOLCE, PCSK7, PCYOX1, PDGFC, PDIA5, PENK, PGLYRP2, PIGR, PKD2, PLA2G2A, PLA2G7, PLA2R1, PLAAT2, PLAT, PLAUR, PLS3, PMEL, PMM1, POFUT1, POMC, POSTN, PPIC, PPP1R10, PPP1R3B, PPP4R3A, PRG2, PRKCA, PRKCB, PRKCSH, PRKCZ, PRL, PROC, PRSS57, PRSS8, PRTG, PRTN3, PSAP, PSAPL1, PSMA2, PSMA7, PSMB1, PSMB4, PSMD6, PSME2, PSPC1, PTPRD, PUF60, PYGL, PYY, QPCT, QPCTL, RAB26, RAB37, RAB38, RACGAP1, RAET1L, RANBP3, RASA1, RBBP4, RBL2, RBM23, RBM39, RBP4, RCN3, REG4, RELN, REN, RIGI, RNASE1, RNF146, ROBO1, ROBO2, ROBO4, ROR1, ROR2, RORC, RPIA, RPL12, RPN1, RPS5, RPS7, RTP4, RUVBL1, S100A13, S100A9, SAA1, SAA2, SAA4, SCARA5, SCGB3A1, SCGN, SCPEP1, SEMA4A, SEMA4G, SEMA6A, SEPHS1, SERPINA11, SERPINA12, SERPINA3, SERPINA4, SERPINB13, SERPINB8, SERPING1, SFRP4, SFRP5, SGSH, SHBG, SIGLEC1, SIGLEC14, SIGLEC5, SIGLEC7, SIRAL2, SIRT2, SLFNL1, SLITRK1, SLITRK3, SLITRK5, SMC3, SMOC1, SMOC2, SNCG, SNTA1, SNTB1, SNX8, SOD1, SOD2, SPINT1, SPON1, SRSF6, SRSF7, ST3GAL2, ST6GALNAC6, ST8SIA4, STAT1, STAU1, STC1, SUB1, SULT2B1, SUMF2, TCN2, TDO2, TEAD3, THBS2, THBS3, THBS4, THPO, TIMM8A, TIMP1, TIMP2, TLL1, TLNRD1, TLR5, TMEM132A, TMEM132C, TMEM132D, TMPO, TMPRSS15, TNFRSF10A, TNFRSF10B, TNFRSF11B, TNFRSF1B, TNFRSF8, TNFSF13B, TNXB, TPSAB1, TPSB2, TPST1, TRA2B, TRABD2A, TRADD, TRAPPC3, TRAPPC6B, TREM1, TREML1, TTC17, TTC9, TXNL4A, TYMP, UBASH3B, UBC, UBE4A, UGP2, UGT2B15, UNC5B, UNC5D, UNG, UPP1, VASP, VIM, VIT, VOPP1, VSIG4, VSIR, VWA1, VWC2, VWF, WARS1, WDR5, WFDC1, XPO5, XRCC6, YBX1, ZBP1, ZNF174, ZNF230

Column: 43856_2023_268_MOESM1_ESM.xlsx-Supp_Data_1-Unnamed_1
Caption: To contrast the magnitude of COVID-**1**  Supplementary Data 1
Genes (2416): A2M, A4GALT, AAGAB, AARS1, AASDHPPT, ABCF3, ABHD10, ABHD12, ABHD4, ABHD5, ABL1, ABL2, ABLIM3, ABR, ABRAXAS2, ACADM, ACADSB, ACADVL, ACAT1, ACBD6, ACE, ACHE, ACO1, ACOT12, ACOT13, ACOT8, ACOX1, ACP1, ACP5, ACSF2, ACSS2, ACTN1, ACTN4, ACY1, ACYP1, ACYP2, ADAM11, ADAM12, ADAM15, ADAM22, ADAM23, ADAM7, ADAM9, ADAMDEC1, ADAMTS1, ADAMTSL1, ADAMTSL2, ADAT2, ADCYAP1, ADD2, ADGRB1, ADGRB2, ADGRE2, ADGRE5, ADH5, ADH6, ADIPOQ, ADPRH, AFM, AGA, AGAP2, AGFG1, AGFG2, AGO1, AGO2, AGRN, AGT, AHCY, AHCYL1, AHSA1, AHSG, AHSP, AIDA, AIF1, AIFM1, AIMP1, AK2, AKR1B1, AKR1B10, AKR7A2, AKT1, AKT1S1, AKT2, AKT3, ALAD, ALB, ALDH1A1, ALDH1A3, ALDH6A1, ALDH7A1, ALDOA, ALDOB, ALG2, ALKBH2, ALOX15B, ALOX5, ALPG, AMIGO2, AMPD2, AMT, AMY1A, ANAPC10, ANAPC7, ANGPT2, ANGPTL1, ANGPTL4, ANKRD16, ANKRD2, ANKRD40, ANOS1, ANTXR1, ANTXR2, ANXA10, ANXA11, ANXA2, ANXA4, ANXA5, ANXA6, ANXA7, AP1AR, AP1G2, AP1S2, AP2A2, AP2B1, APAF1, APCS, APLP1, APLP2, APOA1, APOA4, APOBEC2, APOBEC3G, APOD, APOL2, APOM, APRT, ARAF, ARC, AREG, ARF1, ARF4, ARF5, ARFGAP2, ARFIP1, ARFIP2, ARG2, ARHGAP1, ARHGAP25, ARHGAP26, ARHGAP36, ARHGAP45, ARHGAP5, ARHGAP6, ARHGDIA, ARHGDIB, ARHGEF1, ARL11, ARL2BP, ARL3, ARL5B, ARL6IP1, ARL6IP5, ARL8A, ARPC1B, ARPC2, ARPC3, ARPC5, ARRB1, ASB13, ASCC2, ASGR1, ASGR2, ASIC4, ASL, ASMTL, ASNS, ASPN, ASPSCR1, ASRGL1, ATE1, ATF1, ATG4A, ATG4C, ATG5, ATIC, ATL3, ATP13A1, ATP1B1, ATP1B2, ATP5F1B, ATP5IF1, ATP5PF, ATP5PO, ATP6V1C1, ATP6V1C2, ATP6V1F, ATRN, B2M, B3GAT1, B3GLCT, B3GNT8, B4GALT1, B4GALT3, B4GALT6, B4GALT7, B9D2, BACC1, BAD, BAG1, BAG4, BAG6, BASP1, BCAP31, BCAR3, BCAT2, BCDIN3D, BCHE, BCL2, BCL2L1, BCL6, BDNF, BDP1, BEGAIN, BICD1, BICDL1, BID, BIN2, BIRC2, BLNK, BLOC1S1, BLOC1S3, BLVRB, BMP10, BMP2, BMP4, BMP5, BMP7, BMPER, BOC, BOLA3, BPGM, BPI, BPIFB1, BPNT1, BRAF, BRD1, BRD2, BRICD5, BSG, BTC, BTD, BTK, BTLA, BTN3A1, BZW2, C11orf68, C15orf40, C1GALT1, C1QC, C1QL2, C1QTNF1, C1QTNF3, C1QTNF4, C1QTNF5, C1orf116, C1orf162, C1orf198, C1orf226, C2, C21orf91, C22orf23, C2CD2L, C4A, C4BPA, C5, C5orf46, C9, CA1, CA11, CA13, CA3, CA4, CA6, CA9, CAB39, CAB39L, CACNA2D3, CACNB3, CACYBP, CADM1, CALCR, CALD1, CAMK2B, CAMK2D, CAMLG, CAP1, CAPG, CAPN1, CAPN2, CAPZA1, CARD18, CARS1, CASP3, CASS4, CAT, CATIP, CAVIN1, CBL, CBLIF, CBLN1, CBLN2, CBLN4, CBR3, CBS, CBX7, CCDC107, CCDC134, CCDC9, CCDC90B, CCDC92, CCDC97, CCL1, CCL13, CCL15, CCL17, CCL22, CCL23, CCL26, CCL27, CCL5, CCL7, CCL8, CCM2, CCN1, CCN4, CCNA1, CCNA2, CCNE1, CCNYL1, CCT5, CCT7, CCT8, CD109, CD177, CD1D, CD209, CD22, CD226, CD27, CD28, CD2AP, CD300C, CD320, CD33, CD36, CD4, CD5L, CD68, CD69, CD81, CD93, CDC34, CDC37, CDC42, CDC42BPA, CDC42BPB, CDCP1, CDH12, CDH15, CDH17, CDH20, CDH3, CDH4, CDH5, CDH8, CDK2, CDK8, CDKN2D, CDON, CDSN, CEACAM16, CEBPA, CEL, CELF2, CEP41, CEP43, CERT1, CES3, CETP, CFAP298, CFAP36, CFD, CFHR5, CFLAR, CFP, CFTR, CGA, CGREF1, CHAC1, CHAD, CHCHD10, CHI3L1, CHKB, CHL1, CHMP1A, CHMP1B, CHMP2A, CHMP2B, CHMP3, CHMP4A, CHMP6, CHRDL2, CHST14, CHST15, CHST2, CHST4, CHST6, CIAO1, CIB1, CILP2, CIMIP6, CIRBP, CKMT1A, CLEC11A, CLEC1B, CLEC2D, CLEC3B, CLEC4C, CLEC4G, CLEC7A, CLIC1, CLIC3, CLIC4, CLINT1, CLMP, CLPS, CLPSL1, CLSTN3, CLUL1, CLYBL, CMA1, CMIP, CMPK1, CNN1, CNN2, CNOT1, CNOT9, CNP, CNPY4, CNRIP1, CNTFR, CNTN1, CNTN3, CNTN4, CNTN6, COA7, COCH, COL11A2, COL13A1, COL15A1, COL2A1, COL6A1, COL6A3, COLEC12, COLGALT2, COMMD1, COMMD10, COMMD7, COMMD9, COMP, COMTD1, COPB2, COPS5, COQ6, COQ9, COX19, COX5A, COX7A2L, COXFA4L3, CPA2, CPA4, CPD, CPM, CPNE1, CPOX, CPQ, CPTP, CR1, CR2, CRABP2, CRADD, CRAT, CREBBP, CRELD1, CRIM1, CRIPT, CRISPLD2, CRK, CRKL, CROT, CRP, CRTAC1, CRTAM, CRYL1, CS, CSF1, CSF1R, CSF3, CSGALNACT2, CSK, CSNK1G1, CSNK1G2, CSNK2A1, CSNK2A2, CSRP1, CSRP2, CSRP3, CST3, CST6, CST7, CSTL1, CSTPP1, CTBP1, CTDSP1, CTDSPL, CTHRC1, CTNNA1, CTNNB1, CTNNBIP1, CTPS1, CTRB1, CTSA, CTSB, CTSF, CTSG, CUL3, CUL4B, CUTA, CXCL10, CXCL11, CXCL13, CXCL16, CXCL2, CXCL3, CXCL6, CYB561D1, CYB5A, CYB5D2, CYB5R2, CYB5R4, CYCS, CYLD, CYTH3, DAB2, DAPK1, DAPK3, DAPP1, DARS1, DARS2, DBNL, DBT, DCC, DCN, DCPS, DCTD, DCTN6, DCTPP1, DDHD2, DDI2, DDOST, DDR1, DDRGK1, DDX1, DDX19A, DDX19B, DDX46, DDX6, DECR1, DECR2, DEF6, DEFA1, DEFA3, DEFB1, DEFB113, DEFB118, DEFB132, DENND10, DENR, DEPP1, DERL1, DES, DHFR, DHRS4, DHX8, DIABLO, DIAPH1, DLG2, DLG4, DLGAP4, DLK1, DLK2, DLL3, DLX2, DLX4, DMRTC2, DMTN, DNAJA2, DNAJC1, DNAJC10, DNAJC11, DNAJC16, DNAJC5B, DNASE1L2, DNER, DNM1, DNM2, DOK1, DOK2, DPH2, DPH5, DPP10, DPP7, DPP8, DPT, DPY30, DPYS, DPYSL2, DPYSL3, DRG1, DSG3, DSTN, DTD1, DTD2, DTYMK, DUSP16, DUSP21, DUSP28, DUSP3, DUSP6, DYNC1LI1, DYNC1LI2, DYNLL2, DYNLRB1, DYTN, EBAG9, ECH1, ECHDC1, ECHS1, ECI1, ECI2, ECM1, EDA2R, EDAR, EDC4, EDDM3A, EDN1, EED, EEF1A1, EEF1D, EEF1E1, EEF1G, EFCAB14, EFNA1, EFNB2, EFNB3, EGF, EGFL6, EHD1, EHD3, EIF1, EIF1AD, EIF1AY, EIF1B, EIF2A, EIF2B1, EIF2S1, EIF2S2, EIF3B, EIF3G, EIF3J, EIF3M, EIF4A1, EIF4A2, EIF4B, EIF4E, EIF4G1, EIF4G2, EIF4H, EIF5, EIF5A, EIF5A2, ELAC1, ELANE, ELK3, ELK4, ELL2, ELMO2, EMC2, EMC8, EMILIN3, ENAH, ENG, ENGASE, ENO1, ENO2, ENPP2, ENPP5, ENSA, ENTPD1, EPDR1, EPHA1, EPHA10, EPHA4, EPHA6, EPN1, EPS15L1, EPS8L2, ERBB2, ERC1, ERN1, ERP29, ERP44, ESAM, ESM1, ETNK1, ETV5, ETV7, EVL, EVPL, EWSR1, EXD1, EXOSC1, EXOSC8, EZR, F11, F11R, F2, F3, F8, F9, FABP3, FABP4, FABP6, FAF2, FAHD1, FAIM, FAM110A, FAM163B, FAM20A, FAM20B, FAM219B, FAM221A, FAM221B, FAM3A, FAM3B, FAM3C, FAM3D, FAP, FASN, FATE1, FBLIM1, FBLN5, FBLN7, FBP1, FCAR, FCER1A, FCGR1A, FCGRT, FCRL1, FCRL4, FDPS, FER, FERMT3, FETUB, FEV, FGF12, FGF18, FGF19, FGF22, FGF3, FGF5, FGF8, FGFBP1, FGFBP3, FGFR1, FGFR3, FGFRL1, FGL1, FGR, FH, FHIP2A, FHIT, FHOD1, FIBP, FIS1, FKBP14, FKBP1B, FKBP2, FKBP3, FKBP7, FLI1, FLII, FLNA, FLRT2, FLT1, FLT4, FMOD, FMR1, FN1, FNTA, FOXM1, FOXO3, FOXP4, FOXRED1, FRZB, FSTL3, FTH1, FTL, FTO, FUBP1, FUBP3, FURIN, FXR1, FXYD6, FYN, G3BP1, G3BP2, G6PD, GAB1, GABARAP, GABARAPL1, GABARAPL2, GABBR1, GABBR2, GAGE2D, GALK1, GALNT14, GALNT16, GALNT3, GALNT4, GALNT9, GAP43, GARS1, GATM, GBA3, GBP1, GCDH, GCH1, GCHFR, GCLM, GCSH, GDF10, GDF11, GDF9, GDI1, GDNF, GET3, GFPT1, GFPT2, GFRA1, GFRA3, GGA1, GGA3, GHR, GHRL, GIP, GIPC1, GJA1, GK5, GLO1, GLP1R, GLRX3, GLS, GLUD1, GLUL, GMDS, GMFB, GMFG, GMPR, GMPR2, GMPS, GNAI1, GNAI3, GNAQ, GNGT2, GNPDA1, GNPNAT1, GNS, GOLM1, GOLM2, GOLPH3, GOLPH3L, GOT2, GP1BB, GP5, GP6, GPCPD1, GPD1L, GPN1, GPNMB, GPR37, GPT, GPX1, GPX7, GRAMD1C, GRAMD2B, GRAP, GRB10, GRB2, GRHPR, GRID2, GRIPAP1, GRK2, GRK5, GRN, GSK3A, GSK3B, GSN, GSPT2, GSS, GSTA1, GSTK1, GSTM3, GSTM4, GSTM5, GSTP1, GSTZ1, GUK1, GUSB, GZMA, GZMB, GZMH, GZMK, H1-10, H1-2, H2AC1, H2AC11, H2AC25, H2AZ1, H2BC12, H2BC21, H2BC26, H3C1, HABP2, HADH, HAGH, HAGHL, HAMP, HARS1, HAVCR2, HAX1, HCLS1, HDAC2, HDAC6, HDGF, HDGFL2, HDGFL3, HDHD2, HEMK2, HES1, HES5, HEXB, HEXIM1, HEXIM2, HGD, HGF, HGFAC, HGS, HIBCH, HID1, HIKESHI, HINT2, HK2, HLA-G, HMBS, HMGA2, HMGCL, HMGCS1, HMOX1, HMOX2, HNRNPA0, HNRNPA2B1, HNRNPDL, HNRNPF, HNRNPH1, HNRNPK, HNRNPR, HOMER1, HOMER2, HOPX, HOXC11, HP, HPGDS, HPRT1, HPSE, HRG, HRK, HS2ST1, HS3ST3A1, HS6ST1, HS6ST2, HSD11B1, HSD17B10, HSD17B4, HSD17B7, HSDL2, HSF1, HSPA1A, HSPA1B, HSPA1L, HSPA5, HSPA6, HSPA8, HSPB1, HSPD1, HSPE1, HSPH1, HTATIP2, HTRA1, HTRA2, HYPK, IAPP, IBSP, ICAM2, ICAM3, ICAM5, ICOSLG, ID2, IDH1, IDH3G, IDI1, IDS, IER3, IFI16, IFIT3, IFNA4, IFNA7, IFNAR1, IFNB1, IFNL1, IFNL2, IFNL3, IFNW1, IFT22, IFT38, IGBP1, IGDCC4, IGF1R, IGFALS, IGFBP2, IGFBP3, IGFBP5, IGLL1, IGLON5, IGSF3, IGSF9B, IKBKB, IKBKG, IL10RA, IL11RA, IL12B, IL12RB1, IL15, IL15RA, IL17D, IL17RA, IL17RB, IL17RE, IL18, IL18BP, IL18R1, IL1B, IL1R1, IL1R2, IL1RAP, IL1RN, IL21R, IL22RA1, IL22RA2, IL27RA, IL2RG, IL33R, IL36RN, IL3RA, IL4, IL5, IL6, IL7R, ILF3, ILK, IMMP2L, IMPACT, IMPDH1, INHA, INHBA, INHBB, INIP, INPP4A, INPP4B, INPP5A, INPP5B, INPP5F, INSR, IP6K1, IP6K2, IRAG1, IRAK4, IRF3, IRF6, ISG15, ISLR2, ISOC1, IST1, ITGA1, ITGA11, ITGA2B, ITGA5, ITGAL, ITGAV, ITGB1BP2, ITGB7, ITIH1, ITIH2, ITIH3, ITIH4, ITIH5, ITPA, ITPK1, ITPRIPL1, IVD, IZUMO1, IZUMO4, JAG1, JAK2, JOSD1, JPT2, KARS1, KAT2A, KAT5, KATNAL1, KCNIP4, KCNRG, KCTD10, KCTD7, KDM4C, KDM8, KEL, KHSRP, KIAA2013, KIF1C, KIF22, KIF23, KIF3A, KIFBP, KIR2DL3, KIR2DL5A, KIR2DS2, KIR3DL2, KIT, KITLG, KL, KLB, KLC1, KLF9, KLHL3, KLK10, KLK12, KLK13, KLK14, KLK3, KLK4, KLK6, KLK7, KLK8, KLRC3, KMO, KNG1, KPNA1, KPNA5, KPNA6, KPNB1, KRT1, KTI12, KYAT3, L1CAM, L3MBTL2, LACTB2, LAMTOR3, LANCL1, LANCL2, LASP1, LAYN, LBP, LCK, LCP1, LCT, LDLRAP1, LEAP2, LECT2, LEFTY2, LEP, LGALS1, LGALS2, LGALS3BP, LGALS7, LGALS9, LGALSL, LGMN, LILRA3, LILRA5, LILRB5, LIMD1, LIMD2, LIN7A, LIPG, LMAN2L, LMNB1, LMNB2, LMO4, LOXL3, LPIN1, LPL, LPO, LRFN2, LRFN4, LRIG1, LRIG3, LRP1, LRRC15, LRRC4, LRRC4C, LRRC59, LRRFIP2, LRSAM1, LSAMP, LSM1, LSM3, LSMEM1, LSP1, LST1, LTA, LTB4R, LTBR, LTO1, LUM, LY75, LY9, LYG1, LYN, LYRM1, LYVE1, LYZL2, LZTFL1, M1AP, MACROD2, MAD2L1BP, MAEA, MAFG, MAGEA10, MAGEA6, MAMDC2, MAN1C1, MANBA, MANEA, MANF, MANSC1, MAP1LC3A, MAP1LC3B, MAP2K1, MAP2K2, MAP2K3, MAP2K4, MAP2K5, MAP2K6, MAP3K11, MAP4K5, MAPK1, MAPK10, MAPK14, MAPK3, MAPK8, MAPK9, MAPKAPK2, MAPKAPK3, MAPKAPK5, MAPRE1, MAPRE2, MAPRE3, MARK3, MARS1, MASP1, MATK, MATN3, MAX, MBD1, MBD4, MBL2, MBNL1, MBNL2, MCAM, MCCD1, MCEE, MCL1, MCTS1, MDGA1, MDGA2, MDH2, MDK, MDP1, ME2, MED1, MEIS2, MEMO1, MEP1A, MEPE, MERTK, MESD, METAP1, METAP1D, METAP2, METTL26, METTL2B, MFAP2, MFGE8, MFRP, MGAT3, MGAT4B, MGMT, MIA, MICAL1, MICALL1, MICU2, MIEF1, MIF, MINAR1, MITD1, MITF, MKNK1, MKX, MLEC, MLN, MLX, MMAB, MMP12, MMP16, MMP17, MMP2, MMP7, MMP8, MMP9, MMRN2, MNDA, MOB1A, MOB1B, MPI, MPIG6B, MPL, MPO, MPP2, MRAP, MRAP2, MRAS, MRC2, MRI1, MRM1, MRPL1, MRPL10, MRPL12, MRPL21, MRPL55, MRPS14, MRRF, MRTO4, MSC, MSI2, MSMP, MSN, MTHFD1, MTHFD2, MTHFD2L, MTHFS, MTHFSD, MTIF3, MTMR7, MTRFR, MTSS2, MUC1, MVB12B, MVD, MVP, MX1, MXRA8, MYBPC2, MYCBP, MYCT1, MYL11, MYL12A, MYL12B, MYL3, MYL5, MYL6, MYL7, MYL9, MYOC, MYSM1, N4BP2L2, NAA10, NAA50, NAA80, NAAA, NAALAD2, NAB1, NABP1, NACA, NADK, NAE1, NAGLU, NAGPA, NAIF1, NANOG, NANS, NAP1L1, NAP1L4, NAPA, NAPG, NARS1, NCAM2, NCF1, NCK2, NCKIPSD, NCOA7, NDEL1, NDRG3, NDUFAF2, NDUFB4, NDUFB6, NECAB3, NECAP2, NECTIN1, NEDD8, NEFL, NEGR1, NEIL1, NEK7, NELFA, NEO1, NETO1, NFE2L1, NFKB1, NFKBID, NGFR, NHERF1, NID1, NID2, NIP7, NIPSNAP3B, NIT2, NKD2, NLGN4X, NLRP10, NME1, NME2, NME4, NME7, NMRAL1, NMS, NMT1, NMT2, NNMT, NONO, NOP16, NOTCH3, NPLOC4, NPPA, NPPC, NPTN, NPTX2, NPTXR, NPW, NR0B2, NRBF2, NRG3, NRGN, NRXN1, NRXN3, NSDHL, NSFL1C, NSL1, NSUN6, NT5C, NT5C2, NT5C3A, NT5DC3, NT5M, NTAN1, NTAQ1, NTF4, NTM, NTN1, NTN4, NTRK2, NUB1, NUBP1, NUCB1, NUCLEOLIN, NUDC, NUDT15, NUDT2, NUDT21, NUDT3, NUMB, NXT1, OAF, OAS1, OAT, OBP2A, OGFR, OGN, OIT3, OLA1, OLFM2, OLFM4, OMG, OPCML, OPHN1, OPRPN, OSBP, OSBPL1A, OSM, OTUD7B, OTX2, OVCA2, OXCT1, OXSM, OXSR1, PA2G4, PACSIN1, PACSIN2, PAFAH2, PAGR1, PAICS, PAK4, PAK6, PAPLN, PAPOLG, PAPPA2, PARK7, PAWR, PAX8, PCBD1, PCBD2, PCBP1, PCBP2, PCDH10, PCDH9, PCDHAC2, PCDHGA12, PCLAF, PCNP, PCOLCE, PCSK9, PCTP, PCYOX1, PDAP1, PDCD6IP, PDCL3, PDE11A, PDE5A, PDE6D, PDGFC, PDHA2, PDHX, PDIA3, PDIA4, PDIA5, PDIA6, PDK1, PDLIM1, PDLIM3, PDLIM5, PDP1, PDPK1, PDRG1, PDXP, PDYN, PEAR1, PECAM1, PELO, PENK, PES1, PEX14, PFDN2, PFKFB3, PFN1, PGA4, PGD, PGK1, PGLS, PGLYRP1, PGLYRP2, PGLYRP4, PGRMC1, PHEX, PHF11, PIAS4, PICK1, PID1, PIGR, PIH1D1, PIK3C3, PIK3CA, PIK3CG, PIM1, PIN1, PIN4, PIP4K2A, PIP4K2B, PKD2, PKLR, PKM, PKN2, PLA2G10, PLA2G12A, PLA2G12B, PLA2G1B, PLA2G2A, PLA2G2C, PLA2G4A, PLA2G5, PLA2G7, PLA2R1, PLAAT2, PLAC8L1, PLAT, PLBD1, PLCB1, PLCG2, PLD3, PLEK, PLEKHA3, PLEKHB1, PLEKHF2, PLEKHO2, PLG, PLOD2, PLPBP, PLTP, PLXDC1, PLXDC2, PLXNA1, PLXNA4, PLXNB2, PLXNC1, PMEL, PMF1, PML, PMM2, PMVK, PNKP, PNLIPRP1, PNP, PNPT1, POFUT1, POFUT3, POGLUT1, POGLUT3, POLM, POLR1C, POLR2C, POLR2E, POLR2I, POLR2K, POLR2M, POMGNT2, PON1, POSTN, POU2AF1, POU6F1, PPARA, PPCS, PPFIA1, PPIA, PPIB, PPID, PPIE, PPIF, PPIG, PPIH, PPIL1, PPM1A, PPM1F, PPME1, PPP1CC, PPP1R10, PPP1R14A, PPP1R42, PPP1R8, PPP1R9B, PPP2R1A, PPP2R5A, PPP3CA, PRC1, PRDX3, PRDX4, PRDX6, PREP, PRG3, PRKAA2, PRKACA, PRKAR1A, PRKAR2B, PRKCA, PRKCB, PRKCI, PRKCQ, PRKCZ, PRKRA, PRMT1, PRMT2, PROCR, PROK2, PRPSAP2, PRR16, PRRT2, PRSS1, PRSS2, PRSS3, PRSS57, PRTFDC1, PRTG, PRTN3, PRXL2A, PSAPL1, PSAT1, PSD2, PSG5, PSG9, PSMA1, PSMA2, PSMB1, PSMB4, PSMB9, PSMC3, PSMC5, PSMD11, PSMD6, PSME2, PSMG3, PSPC1, PSPH, PTEN, PTGDS, PTGES2, PTGES3, PTGFRN, PTGR1, PTGR3, PTGS2, PTH1R, PTK2B, PTN, PTP4A2, PTP4A3, PTPN11, PTPN6, PTPRD, PTPRU, PTRHD1, PTX3, PUDP, PUF60, PURA, PURB, PUS1, PWWP2B, PYCARD, PYGB, PZP, QPCT, QPCTL, QSOX2, QTRT1, QTRT2, RAB11A, RAB11B, RAB11FIP3, RAB13, RAB14, RAB18, RAB1A, RAB1B, RAB21, RAB22A, RAB23, RAB24, RAB2A, RAB31, RAB32, RAB33A, RAB3A, RAB3C, RAB3D, RAB4A, RAB4B, RAB5A, RAB5B, RAB5C, RAB6A, RAB6B, RAB7A, RAB8B, RABEP1, RABGAP1L, RABIF, RABL3, RAC1, RAC2, RAC3, RACGAP1, RACK1, RAD23B, RAD51, RAD51D, RAF1, RALA, RALB, RAN, RANBP1, RAP1GAP, RARRES1, RASA1, RBBP4, RBBP5, RBFOX1, RBFOX2, RBL2, RBM17, RBM18, RBM19, RBM23, RBM3, RBM39, RBM4, RBM41, RBMS1, RBP1, RBPMS2, RDH12, RDH16, RDX, RECQL, REEP2, REG3A, REG4, RER1, RFFL, RGS1, RGS10, RGS13, RGS18, RGS5, RHOA, RHOC, RHOQ, RHOT1, RIGI, RILP, RILPL1, RILPL2, RIPK1, RMDN1, RNASE1, RNASE10, RNASE2, RNASE3, RNASE6, RNF215, RNF31, RNF43, ROBO1, ROBO2, ROBO3, ROBO4, ROCK2, ROR1, RP2, RPE, RPIA, RPL26L1, RPL5, RPN1, RPN2, RPP25, RPP25L, RPRD1B, RPS10, RPS12, RPS25, RPS27A, RPS6KA3, RPS6KA6, RPS6KB1, RRAS, RRM1, RRM2B, RSPO1, RSPO2, RSPO3, RTCA, RTN4IP1, RTN4R, RTN4RL1, RUVBL1, RWDD1, RWDD4, S100A12, S100A13, S100A5, S100A6, S100A9, S100P, SAA1, SAA2, SAMD4B, SAMM50, SAR1A, SARS1, SARS2, SBDS, SCARA5, SCARB2, SCARF2, SCCPDH, SCFD1, SCGB1D2, SCGB3A1, SCGN, SCMH1, SCN2B, SCO1, SCO2, SCP2, SCPEP1, SCUBE1, SCUBE3, SDF2, SEC22A, SELENOS, SELP, SEMA3B, SEMA3G, SEMA4C, SEMA4G, SEMA5B, SEMA6D, SEPTIN1, SEPTIN6, SERPINA1, SERPINA10, SERPINA11, SERPINA3, SERPINA4, SERPINA5, SERPINB13, SERPINB3, SERPINB8, SERPINB9, SERPINE1, SERPINE2, SERPING1, SERPINH1, SETBP1, SETD3, SETMAR, SF1, SFN, SFRP1, SFRP4, SFRP5, SFTPD, SGSH, SGTA, SH3BGRL, SH3BGRL2, SH3BGRL3, SH3GL2, SH3GL3, SH3GLB2, SH3PXD2B, SHARPIN, SHBG, SHC1, SHC4, SHH, SHISAL2A, SHMT1, SHMT2, SIGLEC11, SIGLEC12, SIGLEC14, SIGLEC5, SIRAL1, SIRAL2, SIRT2, SIRT3, SKIL, SLC25A18, SLC26A7, SLC27A2, SLC30A3, SLC30A5, SLIT2, SLITRK1, SLITRK5, SLMAP, SLPI, SMAD1, SMAD2, SMAD3, SMAD4, SMAD5, SMAP1, SMIM9, SMOC1, SMPD1, SMPDL3A, SMTN, SMURF1, SMURF2, SNAP29, SNCA, SNCG, SNF8, SNRPA1, SNRPB2, SNRPE, SNRPG, SNTA1, SNTB1, SNUPN, SNX1, SNX11, SNX12, SNX15, SNX27, SNX4, SNX5, SNX8, SOD1, SOST, SPACA1, SPART, SPAST, SPATC1L, SPG21, SPHK1, SPI1, SPINK5, SPINT1, SPINT2, SPON1, SPP1, SPTLC2, SRA1, SRC, SRI, SRP19, SRPK1, SRPK2, SRSF6, SRSF7, SSMEM1, SSNA1, SSPN, SSR2, SSU72, ST3GAL2, ST6GALNAC1, ST8SIA1, STAC, STAMBP, STAT3, STAT5A, STAT6, STC1, STIM1, STIP1, STK24, STK3, STK4, STUB1, STX10, STX17, STX1A, STX4, STX6, STX7, STX8, STXBP6, STYX, SUB1, SUGT1, SULT1A1, SULT1A3, SULT2B1, SULT4A1, SUMF2, SUMO3, SVBP, SYAP1, SYF2, SYK, SYNCRIP, SYNE2, SYT17, SYT2, SYTL4, TACO1, TADA1, TAF10, TAGLN2, TANK, TARS1, TAT, TAX1BP3, TBC1D13, TBC1D20, TBC1D25, TBC1D5, TBCA, TBCB, TBCC, TBCE, TBCEL, TBK1, TBL2, TBPL1, TCEAL1, TCF12, TCF4, TCL1B, TCN1, TCN2, TCP1, TEC, TEF, TESC, TFAM, TFB1M, TFB2M, TFCP2L1, TFPI, TGFB1, TGFB2, TGFB3, TGM2, THAP11, THAP2, THBS3, THBS4, THEM4, THOC1, THPO, THRB, THSD7A, THTPA, TIA1, TIAL1, TIMM10, TIMM10B, TIMM50, TIMM8A, TIMP1, TIMP2, TIMP3, TIMP4, TINAGL1, TIPRL, TIRAP, TK2, TKFC, TKT, TLL1, TLN2, TLNRD1, TLR10, TLR4, TMA16, TMCC3, TMED10, TMEM132A, TMEM132C, TMEM132D, TMEM38B, TMEM70, TMEM8B, TMOD1, TMOD2, TMOD3, TMPO, TMPRSS15, TMX3, TNC, TNFAIP3, TNFAIP8, TNFRSF10A, TNFRSF10B, TNFRSF13B, TNFRSF13C, TNFRSF17, TNFRSF1A, TNFRSF1B, TNFRSF21, TNFRSF25, TNFRSF6B, TNFRSF8, TNFRSF9, TNFSF10, TNFSF15, TNKS, TNNI2, TNNT2, TNS2, TNXB, TOLLIP, TOMM20, TOP1, TOR1AIP1, TOR1AIP2, TPD52L2, TPI1, TPM2, TPM4, TPO, TPP1, TPP2, TPPP3, TPSAB1, TPSB2, TPSG1, TPST1, TPT1, TRA2B, TRADD, TRAF1, TRAPPC2, TRAPPC6B, TREM2, TREML1, TRIM40, TRIM72, TRIP10, TRMT112, TRMT61B, TRUB1, TSEN15, TSEN34, TSG101, TSSC4, TSTD1, TTC1, TTC27, TTC9, TTLL12, TTN, TTPAL, TWF1, TWF2, TXLNA, TXNDC12, TXNDC9, TXNL1, TXNL4A, TXNL4B, TXNRD3, TYK2, TYMP, TYRP1, TYW5, UBA1, UBA2, UBA6, UBA7, UBASH3B, UBB, UBC, UBE2C, UBE2D1, UBE2D3, UBE2D4, UBE2E3, UBE2F, UBE2I, UBE2K, UBE2N, UBE2Q1, UBE2Q2, UBE2S, UBE2V1, UBE2V2, UBE3A, UBE4A, UBL4A, UBL5, UBL7, UBLCP1, UBQLN3, UBQLN4, UBTD2, UBXN4, UCHL5, UCK1, UFC1, UFD1, UFM1, UGDH, UGP2, UGT1A1, ULBP1, UNC119B, UNC13D, UNC45A, UNC5B, UNC5D, UNG, UPP1, URM1, UROD, USO1, USP12, USP14, USP21, USP22, USP4, USP46, USP8, VAC14, VAPA, VARS1, VASP, VAV1, VCAM1, VCL, VCP, VCPIP1, VEGFA, VHLL, VIL1, VIM, VIT, VNN2, VOPP1, VPS25, VPS26A, VPS28, VPS4A, VPS4B, VPS53, VPS9D1, VRK1, VSIG4, VSIR, VSNL1, VSTM1, VTA1, VTI1A, VTI1B, VWA2, VWC2, VWF, WARS1, WARS2, WAS, WDR48, WDR5, WFDC1, WFDC2, WFDC3, WFIKKN1, WIF1, WNK1, WNK3, WNT5B, WSCD2, WWP1, WWP2, XCL1, XG, XPNPEP1, XRCC6, YAP1, YARS1, YBX1, YIPF6, YJU2, YWHAB, YWHAG, YWHAH, YWHAZ, ZBP1, ZBTB33, ZC3H12A, ZDHHC4, ZFAND1, ZFYVE27, ZKSCAN7, ZNF10, ZNF263, ZNF264, ZNF276, ZNF329, ZNF483, ZNF580, ZRANB1, ZWINT, ZYX
